Paper: PMC5414158
Source: Rummagene, which extracts columns of genes from supplementary tables. Genes are given as human symbols even where the study used another organism, and not in the table's order.

Column: 12920_2017_270_MOESM1_ESM.txt--Gene
Genes (1442): AADACL2, AADAT, ABAT, ABCB11, ABCF1, ABHD17C, ABHD4, ABHD8, ABO, ABRAXAS2, ACCS, ACKR1, ACOT1, ACOT2, ACP5, ACP6, ACSM4, ACSM6, ACTL9, ACTN3, ACTR3C, ACTR8, ADA2, ADAD2, ADAM18, ADAM22, ADAT1, ADGRF3, ADORA2B, ADRA2B, AFG2B, AGAP4, AGAP6, AGAP9, AGPAT1, AGPAT2, AHCTF1, AHRR, AKAP3, AKAP8, AKNA, AKR1C4, AKR1E2, ALDH7A1, ALDH8A1, ALG8, ALK, ALOX15, AMACR, AMD1, AMDHD1, AMH, AMY2A, AMZ1, ANAPC4, ANK3, ANKRD16, ANKRD45, ANO1, ANO7, ANTXRL, ANXA6, AP3B2, APBA2, APBA3, APCDD1L, APIP, APOA1, APOA4, APOL4, APOL5, APOM, AQP12A, AQP3, ARHGAP12, ARHGAP36, ARHGAP44, ARHGEF19, ARHGEF25, ARL10, ARL16, ARMC2, ARMC7, ARNT2, ARRDC4, ASB5, ASCL4, ASNS, ASPG, ASRGL1, ATAD3C, ATF6B, ATG5, ATIC, ATP10B, ATP12A, ATP13A4, ATP1A4, ATP23, ATP2B2, ATP5MK, ATP6V0E2, ATP6V1E2, ATP6V1G2, ATP7B, ATP8A1, ATRIP, AURKC, B3GALNT2, B3GALT4, B3GALT5, BAAT, BARD1, BARX1, BBS2, BBS7, BCAS1, BCL3, BCO2, BDNF, BEND4, BET1L, BEX1, BEX2, BEX5, BHLHE40, BKGD, BMP8A, BPHL, BRD4, BSPRY, BST1, BTBD16, BTG4, BTN2A2, BTN3A2, BTNL9, BUB1B, C11orf24, C12orf43, C12orf60, C16orf86, C1GALT1, C1QL1, C1QL3, C20orf96, C5orf63, C6orf132, C6orf136, C6orf15, C8orf33, C9orf43, CA12, CABLES2, CABS1, CACNG6, CACUL1, CALR3, CAMLG, CAPN12, CAPS, CARD14, CASD1, CASP7, CASP9, CBLN2, CBLN3, CC2D2A, CCDC122, CCDC154, CCDC157, CCDC167, CCDC169, CCDC190, CCDC197, CCDC32, CCDC40, CCDC60, CCDC73, CCDC82, CCL24, CCN2, CCZ1, CCZ1B, CD151, CD226, CD300A, CD3G, CD4, CDC42SE1, CDC6, CDCA8, CDHR1, CDKL2, CDSN, CDYL, CEBPB, CENPA, CENPI, CENPP, CENPQ, CENPV, CEP19, CEP192, CER1, CERS2, CERS4, CFAP157, CFAP46, CFB, CFD, CGNL1, CHAD, CHAF1A, CHGB, CHRAC1, CHRFAM7A, CHRNA2, CHRNA5, CHST8, CHURC1, CIB1, CIMIP5, CIRSR, CISD2, CIZ1, CKAP2, CLCNKB, CLDN1, CLDN4, CLDN8, CLEC12A, CLEC12B, CLEC17A, CLHC1, CLIC1, CLVS2, CMAS, CNGA1, CNST, CNTN4, CNTN5, CNTRL, COA6, COCH, COL19A1, COL22A1, COLEC10, COLEC11, COPG2, COPS7A, COQ5, CORO1B, COX16, CP, CPLANE2, CPNE1, CPNE4, CPSF1, CREBL2, CRHR2, CRIM1, CRIPTO, CRISP3, CRPPA, CRYBB3, CRYZ, CSMD1, CSN2, CSN3, CST11, CST7, CTRB2, CTSH, CUL2, CUTA, CWF19L1, CYB5R5, CYFIP2, CYP21A2, CYP2D6, CYP2D7, CYP2R1, CYP2U1, CYP3A43, CYP4F11, CYP4V2, CYS1, DAXX, DBNDD1, DCLRE1B, DCN, DCTN3, DDHD2, DDO, DDX11, DDX3Y, DDX59, DECR2, DEFA5, DEFB1, DEFB125, DEFB131A, DEMA1, DGCR6, DHFR, DHRS4, DHRS4L2, DHX16, DHX36, DHX58, DISP2, DKK3, DKKL1, DMAC1, DMAC2L, DMAP1, DMTN, DNA2, DNAAF11, DNAH10, DNAH5, DNAH6, DNAH7, DNAI7, DNAJB1, DNAJC15, DNAJC18, DND1, DNTTIP1, DOLK, DPP10, DPPA4, DR1, DRC7, DRC8, DSCC1, DTD1, DUOX1, DUOX2, DUS3L, DUSP1, DUSP16, DUSP29, DYNLRB1, E2F6, EBLN2, EDEM1, EEF1AKMT2, EFCAB5, EFHB, EFHC2, EHD4, EIF1, EIF1AY, EIF2AK1, EIF4B, EIF4E2, EIF5A, ELAC2, ELP3, ELP5, EMSY, EMX2, ENOX1, ENTPD6, ENTPD8, EPB41L4A, EPCAM, EPHX2, EPOP, EPPK1, ERAP1, ERAP2, ERBB2, ERCC3, ERCC6L2, EREG, ERICH1, ESPNL, ETV7, EVC2, EVPL, EXOC2, EXOC4, EXOSC2, EXOSC6, EYA3, EYA4, EZH2, F2R, FABP2, FAHD1, FAHD2B, FAM13C, FAM149A, FAM153A, FAM161A, FAM170B, FAM174B, FAM194C, FAM228A, FAM241B, FAM24A, FAM3B, FAM43A, FAM9B, FAR1, FARP2, FASTK, FAT1, FBLL1, FBN3, FBXL2, FBXO21, FCN2, FCRL1, FDXR, FERMT1, FGD3, FGF17, FGFR3, FIBCD1, FKBP7, FLCN, FLG, FLYWCH1, FMO4, FN1, FN3KRP, FOSL2, FRMD4A, FRMD7, FRRS1L, FRS3, FSHR, FSTL4, FTCD, FTCDNL1, FTHL17, FTSJ3, FUT2, FZD4, G6PC2, GABRP, GABRR1, GALC, GALNT10, GALNT3, GAS6, GATC, GBP3, GDI2, GFRA4, GFUS, GIN1, GINS4, GJB2, GLIPR1L2, GM2A, GMPPB, GNB4, GNG12, GNMT, GOLGA1, GOLGA8B, GORASP1, GOT2, GP6, GPANK1, GPAT2, GPATCH1, GPIHBP1, GPNMB, GPR108, GPR139, GPR15LG, GPR162, GPR17, GPR180, GPR19, GPR37L1, GPR4, GPR55, GPSM3, GPX5, GPX7, GRAPL, GRIA2, GRID2, GRIN3A, GRIN3B, GRPEL2, GRPR, GSAP, GSDMA, GSDMD, GSTM1, GSTM3, GSTT1, GSTT2, GSTZ1, GSX2, GTF2H4, GTF3A, GTSF1, GUCA1B, GUCY1B1, GXYLT2, GYPC, H1-3, H1-5, H1-7, H1-8, H2AC6, H2AX, H4C4, HAGHL, HAO1, HAUS4, HBG2, HBZ, HDHD3, HEATR3, HEMGN, HEMK1, HEPHL1, HFE, HGF, HIBCH, HIPK2, HLA-A, HLA-C, HLA-DOB, HLA-DQA1, HLA-DQA2, HLA-DQB1, HLA-DQB2, HLA-DRB1, HLA-DRB5, HLA-G, HNRNPA1L2, HORMAD1, HPR, HPSE2, HRCT1, HRNR, HS6ST2, HSD17B12, HSD17B13, HSD17B2, HSD17B8, HYAL3, IDH3A, IDI2, IFI27L1, IFIT5, IFNA13, IFNA6, IFNA7, IFNLR1, IFT122, IFT38, IFT88, IGF2BP3, IGFBPL1, IGFL1, IGFL3, IGHMBP2, IL13, IL17RC, IL17RE, IL20RA, IL4R, IMPG1, INCENP, INHBA, INTS4, INTS8, IQCB1, IRX2, ITGA2, ITGB3BP, ITGB4, ITIH4, ITIH5, ITPA, ITPRID1, JSRP1, KANK1, KANK4, KCNA7, KCNC3, KCNG4, KCNH5, KCNK18, KCNQ5, KCTD8, KDM1B, KDM5D, KHDC1, KIF12, KIF1B, KIF3A, KIF4A, KIFBP, KIFC1, KLF14, KLK11, KLK2, KLK4, KLK9, KLKB1, KLRC1, KLRG1, KNL1, KNOP1, KNSTRN, KPRP, KRI1, KRT1, KRT16, KRT3, KRT33A, KRT34, KRT6C, KRT7, KRT79, KRT82, KRTAP10-11, KRTAP11-1, KRTAP13-2, KRTAP19-8, L3HYPDH, LACC1, LACRT, LACTB, LAMC2, LAMP5, LARGE2, LARP1B, LBX2, LCA5L, LCE1E, LCN12, LCNL1, LDAH, LDHC, LEKR1, LGALS14, LGI1, LHX5, LIAT1, LIG4, LILRA5, LIN52, LIPT1, LIX1L, LLGL2, LOC391322, LOXL4, LPO, LRGUK, LRRC23, LRRC37A, LRRC37A2, LRRC41, LRRC57, LRRC61, LRRC69, LRRC7, LRRC8C, LRRFIP1, LRRIQ3, LSG1, LSM2, LST1, LTA, LTBP2, LTBR, LURAP1, LY6G6C, LY6G6D, LY6G6F, LY75, LYAR, LYRM4, LYSMD4, MAB21L4, MACC1, MAD2L2, MAGI2, MAMSTR, MAP2K5, MAP3K12, MAP3K15, MAPT, MARCHF1, MARCHF10, MARCHF11, MARCHF3, MARCHF4, MARCHF6, MARCHF7, MARCHF8, MARCHF9, MAST2, MASTL, MCCC1, MCL1, MCOLN2, MCOLN3, MDGA1, MDGA2, MED28, METTL22, METTL27, MFHAS1, MFNG, MGAT4C, MGMT, MGRN1, MGST3, MIA, MICA, MICB, MIER2, MKRN2, MKX, MLH3, MLKL, MMAB, MMP3, MMP7, MMP8, MOG, MORN2, MOV10L1, MPHOSPH6, MPND, MPP7, MPPE1, MPV17L, MR1, MRAS, MRC2, MRI1, MROH2B, MROH7, MRPL21, MRPL48, MRPL55, MRPS18B, MS4A3, MSH3, MSH5, MSI2, MST1, MST1R, MSX1, MT1B, MT4, MTCL1, MTFR1, MTFR1L, MTG1, MTHFD1L, MTIF3, MTRR, MUC20, MUC21, MUC22, MUC4, MUCL3, MXRA7, MYB, MYC, MYL9, MYLK2, MYO18B, MYO1H, MYOF, MYOM1, MYOZ1, MYRF, MZT1, NAB1, NABP1, NAMPT, NANOS1, NAPRT, NBPF3, NCAM2, NCR3, NDUFAF1, NEBL, NEFL, NEFM, NEIL2, NEK1, NEK3, NELFE, NEU2, NEUROG1, NKAIN2, NLGN4Y, NMRAL1, NMRK1, NOA1, NOC3L, NOS3, NOSTRIN, NPAP1, NPHS2, NQO1, NQO2, NR1I3, NRAP, NRM, NSA2, NSF, NSMAF, NSUN4, NSUN6, NT5C3B, NTAQ1, NTPCR, NUDT2, NUDT4, NUDT8, NUP107, NUP133, NUP42, NUSAP1, NXF1, NXNL1, OCA2, OCEL1, ODAD1, OGDHL, OR10A4, OR10A7, OR10G4, OR11A1, OR12D2, OR12D3, OR14A16, OR14J1, OR2A12, OR2A25, OR2AE1, OR2B3, OR2D2, OR2D3, OR2H1, OR2H2, OR2J2, OR2T27, OR2V2, OR2W1, OR2Z1, OR51D1, OR51E1, OR51S1, OR52E4, OR52L1, OR52M1, OR52R1, OR56A3, OR5L1, OR5V1, OR6N1, OR8B2, OR8B8, OR8D1, OR8H2, OR8K1, OR8K5, OR9A2, ORMDL1, OSBP, OSGEP, OTOP3, OTUD7A, OTULIN, OXGR1, P3H2, PACRG, PAQR5, PAQR8, PARS2, PARVB, PAX8, PBLD, PBX1, PCARE, PCBP3, PCDH11X, PCDHB10, PCDHB8, PCDHGA6, PCDHGB6, PCGF2, PCNA, PCSK2, PDE2A, PDILT, PDSS2, PDZD8, PEBP4, PELI2, PEX11G, PEX5, PEX6, PEX7, PFDN4, PFDN6, PFN4, PGAP1, PGAP3, PGGHG, PGPEP1L, PGR, PHACTR1, PHF1, PHYHD1, PIGZ, PILRB, PIMREG, PIWIL2, PIWIL4, PKD1L2, PKDREJ, PKNOX1, PKP3, PLA2G4E, PLAA, PLEK2, PLEKHG7, PLEKHM1, PLGLB2, PLPPR2, PLPPR5, PM20D1, PMM2, PNLDC1, PNMA8A, PNMT, PNRC1, POGLUT3, POLI, POLQ, POLR1B, POLR1C, POLR1D, POLR2J2, POLR3G, POM121L2, POMC, POMZP3, POP5, POTEF, POU3F4, POU5F1, POU5F1B, PPIL3, PPM1J, PPP1R10, PPP1R11, PPP1R12B, PPP1R14C, PPP1R15A, PPP1R18, PPP1R21, PPP1R3C, PPP3CC, PPWD1, PRAMEF6, PRDM13, PRDM15, PRELID1, PRKAR1A, PRKCA, PRKCB, PRKRIP1, PRMT2, PRPH2, PRRG3, PSG11, PSG4, PSMB10, PSMB9, PSORS1C1, PSORS1C2, PSPH, PSPN, PTGDR, PTPN12, PTPN5, PTRH1, PUDP, PXK, PYROXD2, QRSL1, QSOX2, QTGAL, R3HDML, RAB29, RAB2A, RAB3IP, RAB40B, RAD51, RALB, RAMP1, RAPGEF3, RARRES1, RASGRP3, RASSF3, RASSF5, RBFA, RBM44, RBM6, RCVRN, RELCH, REM2, RFPL4A, RFWD3, RFX3, RGL2, RGPD4, RHCE, RHD, RHEX, RHOH, RIMS3, RIN2, RIT1, RMDN3, RMI2, RNASE11, RNASE8, RND1, RNF215, RNF26, ROBO4, RPH3A, RPH3AL, RPP14, RPP21, RPS10, RPS16, RPS18, RPS23, RPS26, RPS4Y1, RRP12, RRP7A, RSU1, RTN4IP1, RTP4, RUNDC3B, RWDD2B, RXFP1, S100A14, S100A16, SALL2, SAMD12, SARDH, SAT2, SAV1, SCGB2A2, SCN10A, SCNN1A, SCUBE2, SDK1, SEC14L5, SELENOF, SELENOO, SEMG2, SEPTIN1, SEPTIN11, SEPTIN12, SEPTIN3, SEPTIN6, SEPTIN7, SEPTIN8, SERINC5, SERPINA9, SERPINB2, SERPINB7, SERPIND1, SESTD1, SETD4, SETD9, SFI1, SFRP5, SFTPD, SGCZ, SH2D3A, SH2D4A, SH3KBP1, SH3YL1, SHANK2, SHISA8, SHPK, SIGLEC12, SIK1, SIM2, SIPA1L1, SIRAL2, SIRPB1, SIRT5, SKA1, SLC13A4, SLC16A12, SLC16A9, SLC18A2, SLC1A2, SLC22A1, SLC22A16, SLC25A12, SLC25A15, SLC25A25, SLC25A41, SLC25A51, SLC26A1, SLC27A6, SLC28A2, SLC29A2, SLC2A13, SLC34A2, SLC35E2B, SLC35E3, SLC38A11, SLC39A7, SLC44A3, SLC44A5, SLC45A2, SLC49A4, SLC4A8, SLC51A, SLC5A11, SLC5A4, SLC5A9, SLC6A1, SLC6A7, SLC7A9, SLC9A3, SLFN12L, SLIT1, SLITRK6, SMC2, SMIM19, SMTNL1, SMU1, SNAP29, SNCA, SNX19, SNX31, SNX32, SNX9, SORCS3, SP5, SP7, SPACA6, SPATA20, SPATA22, SPATA3, SPATA31C1, SPATA33, SPATA4, SPATC1L, SPATS2L, SPEM1, SPG21, SPICE1, SPINK2, SPINK5, SPOCK2, SPRN, SPRR4, SPRY3, SPRYD4, SPSB2, SPTA1, SPTSSB, SRA1, SRD5A3, SRGAP3, SRR, SRSF10, SSBP3, SSBP4, SSTR1, SSTR3, SSTR5, ST7L, STAM, STAP2, STARD10, STAU1, STEEP1, STH, STK17A, STK31, STK32A, STK36, STMP1, STON1, STPG1, STRN, STYXL1, SULT1A2, SULT1E1, SULT2B1, SUN2, SURF1, SYCP2L, SYNJ2, SYNJ2BP, SYTL3, SZRD1, TACC3, TACR1, TAF1B, TAF1C, TAFA1, TAPBPL, TARS1, TAS2R43, TBC1D23, TBC1D2B, TBC1D7, TBC1D9, TBX10, TCL1A, TCTN2, TCTN3, TDRD6, TDRD9, TENT5C, TESMIN, TFF2, TFG, TG, TGM2, THAP5, THBS1, THNSL2, THOC3, THOC5, TIGD7, TIMCC, TIMM10, TIPIN, TIPRL, TKTL2, TLCD5, TLX2, TMBIM1, TMC2, TMC3, TMC4, TMED9, TMEM116, TMEM144, TMEM150C, TMEM161A, TMEM163, TMEM174, TMEM176B, TMEM183A, TMEM229A, TMEM72, TMEM80, TMEM97, TMPRSS11E, TMPRSS3, TMPRSS7, TMSB4Y, TMTC4, TMX4, TNF, TNNT3, TNPO2, TNS4, TNXB, TOP2A, TP53AIP1, TP53TG3, TP63, TPD52L3, TRAF5, TREX1, TRIB3, TRIM15, TRIM27, TRIM4, TRIM40, TRIM44, TRIM58, TRIM66, TRIM69, TRIT1, TRMT61B, TRPV3, TSBP1, TSFM, TSHB, TSPAN10, TSPAN32, TTC12, TTC21A, TTC22, TTC3, TTC32, TTLL12, TTLL2, TTLL5, TUBA4A, TUBAL3, TULP1, TUT1, TXNDC11, TYW1, TYW1B, U2AF1L4, UBAC2, UBASH3A, UBD, UBE2F, UBXN6, UBXN8, UFSP2, UGT2A2, UGT2A3, UGT2B10, UGT2B15, UGT2B4, ULK2, UPK1A, UROS, USP35, USP40, USP9Y, UTP6, UTY, VARS2, VEGFD, VNN2, VPS13A, VSIG8, VWA7, VWDE, WARS2, WASHC1, WASHC2A, WDFY1, WDR11, WDR18, WDR25, WDR31, WDR46, WDR59, WDR6, WDR97, WDSUB1, WFDC10A, WFDC11, WFDC3, WFIKKN1, WHR1, WHRN, WRNIP1, WSCD1, WSCD2, XDH, XKR9, XRCC2, XRRA1, YBEY, YEATS4, YIPF5, ZBTB22, ZBTB32, ZDHHC19, ZFAND2A, ZFP57, ZFP92, ZFY, ZFYVE19, ZFYVE27, ZKSCAN3, ZNF100, ZNF107, ZNF155, ZNF160, ZNF175, ZNF232, ZNF257, ZNF26, ZNF266, ZNF311, ZNF334, ZNF391, ZNF404, ZNF419, ZNF429, ZNF431, ZNF469, ZNF471, ZNF487, ZNF501, ZNF506, ZNF507, ZNF519, ZNF528, ZNF534, ZNF575, ZNF578, ZNF586, ZNF589, ZNF593, ZNF600, ZNF605, ZNF610, ZNF611, ZNF660, ZNF664, ZNF669, ZNF682, ZNF718, ZNF77, ZNF783, ZNF853, ZNF880, ZNF98, ZNG1A, ZP3, ZSCAN31, ZSCAN5A, ZSWIM7
